Paper: PMC11962124
Source: Rummagene, which extracts columns of genes from supplementary tables. Genes are given as human symbols even where the study used another organism, and not in the table's order.

Column: 44318_2025_400_MOESM1_ESM.pdf-0-Gene_name
Genes (43): BABAM1, BRAF, BRAP, BRCA1, BRIP1, CCNE2, CDC27, CDCA2, CDCA8, CENPF, CKAP5, CLASP1, DLGAP5, DUT, FZR1, GINS2, IFI16, INCENP, KATNBL1, MCM2, MKI67, MPRIP, MUTYH, NBN, NCAPD3, NCAPH, NFXL1, NSMCE3, PIMREG, PRR12, PSMF1, RAD51AP1, RB1, RIF1, SACK1D, SLAIN2, TACC2, TACC3, TOP2A, TP53BP1, TPX2, TRIM28, TTK

Column: 44318_2025_400_MOESM5_ESM.xlsx-Intensities_normalized-Gene_names; 44318_2025_400_MOESM6_ESM.xlsx-Sheet1-Gene_names
Genes (1257): AAK1, ABCA12, ABCC2, ABCF1, ABI1, ABI2, ABL2, ABLIM1, ACAP2, ACIN1, ACLY, ACSS2, ADAR, ADARB1, ADNP, ADRM1, AEBP2, AFAP1, AFDN, AFF1, AFF4, AGFG1, AHCTF1, AHNAK, AKAP17A, AKAP8, AKAP8L, AKAP9, AKT1S1, ALG3, AMBRA1, AMMECR1L, AMOTL2, AMPD2, ANKHD1, ANKLE2, ANKRD17, ANKRD27, ANKRD54, ANKS1A, ANKS3, ANKZF1, ANLN, ANP32B, APC, API5, APIP, APPL1, APTX, ARAF, ARFGEF1, ARGLU1, ARHGAP11A, ARHGAP12, ARHGAP27, ARHGAP35, ARHGEF12, ARHGEF2, ARHGEF40, ARHGEF5, ARID4B, ARK2N, ARL6IP4, ARRB1, ASAP1, ASPH, ASPHD1, ASPM, ASXL2, ATAD2, ATF7IP, ATG9A, ATN1, ATP11C, ATP2A2, ATP2B1, ATP7A, ATRX, ATXN2, ATXN2L, AVEN, BABAM1, BAG3, BAG4, BAG6, BAIAP2, BAIAP2L1, BASP1, BAZ1A, BAZ1B, BAZ2A, BCL10, BCL3, BCL9, BCL9L, BCLAF1, BCR, BET1L, BLM, BMP2K, BMS1, BOD1L1, BOP1, BORA, BORCS5, BPTF, BRAF, BRAP, BRAT1, BRCA1, BRD2, BRD3, BRD4, BRIP1, BRWD1, BRWD3, BUB1B, BUD13, BZW1, C12orf43, C18orf21, C1orf35, C2CD5, C9orf40, C9orf78, CAAP1, CAMSAP2, CAMSAP3, CANX, CAP1, CAP2, CARHSP1, CARMIL1, CASC3, CASP2, CASP7, CAST, CASZ1, CBX3, CBX5, CBX8, CCAR1, CCAR2, CCDC117, CCDC120, CCDC137, CCDC25, CCDC6, CCDC86, CCDC9B, CCNE2, CCNK, CCNY, CD2BP2, CD44, CDC20, CDC27, CDC42EP1, CDC42EP4, CDC6, CDCA2, CDCA3, CDCA5, CDCA8, CDH10, CDK12, CDK7, CDK9, CDKN1A, CDKN2AIP, CDT1, CEBPZ, CENPF, CENPV, CEP131, CEP170, CEP250, CEP350, CEP97, CFL1, CFL2, CGN, CHAF1A, CHAF1B, CHAMP1, CHD1, CHD3, CHD4, CHD7, CHLSN, CHML, CHRAC1, CHTF18, CIZ1, CKAP2, CKAP4, CKAP5, CLASP1, CLASP2, CLCC1, CLEC16A, CLUH, CNKSR3, CNNM3, CNOT12, CNOT2, CNOT3, COBL, COG4, COIL, COPA, COPS3, COPS7A, CPSF4, CPSF7, CREBBP, CREBZF, CRYBG3, CSNK1A1, CSNK1D, CSNK1E, CSNK1G3, CSRP1, CSTF2T, CSTF3, CTDP1, CTDSPL2, CTNND1, CTPS1, CTR9, CTTNBP2NL, CTU2, CUL4B, CUX1, CWC22, CXorf38, CYB561, DAP, DAXX, DBN1, DBNL, DBR1, DCAF6, DCAF8, DCP2, DCTN1, DDR2, DDX10, DDX20, DDX21, DDX23, DDX3X, DDX46, DDX51, DDX54, DENR, DFFA, DHX16, DHX57, DHX9, DIP2B, DIS3L2, DKC1, DLGAP5, DMD, DNAJB4, DNAJC17, DNAJC2, DNAJC21, DNMBP, DNMT1, DNMT3A, DNPH1, DNTTIP2, DOCK5, DOCK7, DPM1, DSP, DSTN, DTL, DTX2, DUT, DYNC1I2, DYNC1LI1, DYNC1LI2, EAPP, EDC3, EDC4, EEF1D, EEF2, EEF2K, EFHD2, EGLN1, EHBP1, EHMT2, EI24, EIF2A, EIF2S2, EIF3A, EIF3B, EIF3F, EIF3K, EIF4A3, EIF4B, EIF4ENIF1, EIF4G1, EIF4G2, EIF5B, ELAVL2, ELL2, ELOA, EMD, EMG1, EML4, ENAH, ENSA, EP300, EP400, EPB41L1, EPB41L2, EPB41L4A, EPHB4, EPPK1, EPRS1, EPS8L2, ERBIN, ERC1, ERCC5, ERCC6, ERMP1, ESF1, EVL, EXOC1, EYA4, FAM117B, FAM193A, FAM219A, FAM76B, FANCD2, FANCI, FARP1, FBXO28, FCHO2, FHOD1, FKBP15, FKBP4, FKBP5, FLII, FLNA, FLNB, FLYWCH1, FLYWCH2, FMNL2, FNBP1, FOSL2, FOXK1, FOXO1, FRS2, FTH1, FTSJ3, FUBP1, FUBP3, FUNDC2, FYN, FZD6, FZR1, G3BP1, GABPA, GAPVD1, GATAD2A, GBF1, GEMIN5, GFPT1, GIGYF2, GINS2, GIPC1, GNAS, GNG12, GOLGA2, GOLGA4, GORASP2, GPATCH2, GPATCH4, GPATCH8, GPN1, GPS1, GRAMD1A, GRB10, GRIPAP1, GSE1, GSK3B, GTF2E2, GTF2F1, GTF2F2, GTF2I, GTF3C1, GTF3C2, GTF3C4, GTPBP1, GTSE1, GYS1, H1-10, H1-4, H1-5, H2AX, H3-3A, HAUS6, HDAC1, HDAC6, HDAC7, HDGF, HDGFL2, HECTD1, HELZ, HERC1, HEXIM2, HIPK1, HIVEP1, HJURP, HLCS, HMGA1, HMGN1, HMGN3, HMMR, HMOX1, HNRNPA1, HNRNPA1L2, HNRNPA2B1, HNRNPA3, HNRNPAB, HNRNPC, HNRNPD, HNRNPK, HNRNPL, HNRNPU, HNRNPUL2, HOMER3, HOOK3, HOXD11, HP1BP3, HSP90AA1, HSPA8, HSPB1, HSPH1, HTATSF1, HUWE1, ICE1, IFI16, IGF2BP1, IGF2BP3, IKBKB, IL10RB, ILF3, INCENP, INPPL1, INTS1, INTS10, INTS12, INTS3, IQSEC1, IRF2BP1, IRF2BP2, IRF2BPL, IRS2, ITCH, ITGAV, ITPRID2, JPT1, JUNB, KANK1, KANSL2, KAT7, KATNBL1, KDM1A, KDM2A, KDM3A, KDM3B, KHSRP, KIAA1143, KIAA1217, KIAA1671, KIF11, KIF13A, KIF18B, KIF1C, KIF20A, KIF21A, KIF23, KIF24, KIF2C, KIFC1, KLC2, KLC4, KLF10, KLF16, KLF3, KMT2A, KMT2B, KNOP1, KPNA2, KPNA6, KRI1, KRR1, KRT18, KTN1, L1CAM, LARP1, LARP1B, LARP4, LARP4B, LARP7, LASP1, LATS1, LBR, LDB1, LEMD3, LEO1, LIG3, LIMA1, LIMCH1, LLGL2, LMNA, LMNB1, LMNB2, LMO7, LRCH3, LRCH4, LRRFIP1, LRRFIP2, LRWD1, LSM14A, LUC7L, LUC7L2, LUC7L3, LUZP1, LYAR, MACF1, MAD1L1, MADD, MAF1, MAGED2, MAP1S, MAP2K2, MAP3K1, MAP3K7, MAP4, MAP4K4, MAP7, MAP7D1, MAP7D3, MAPK14, MAPRE2, MARCKS, MARCKSL1, MASTL, MATK, MATR3, MB21D2, MBD2, MBD4, MCM2, MCM3, MCM4, MCMBP, MDC1, MECP2, MED1, MEF2D, MELK, MEPCE, METTL16, METTL25, MFSD6, MGA, MGRN1, MIA3, MICAL3, MID1, MIER1, MINK1, MIS18A, MIS18BP1, MISP, MKI67, MLF2, MLLT1, MLLT6, MLXIP, MORF4L1, MORF4L2, MPDZ, MPRIP, MRGBP, MRPS16, MRTFA, MRTFB, MSH6, MTA1, MTA2, MTCL1, MTDH, MTMR6, MTMR9, MTRR, MTX3, MUS81, MUTYH, MYBBP1A, MYCBP2, MYH9, MYO10, MYO18A, MYO9B, MYPN, MZT2A, NAA10, NAB2, NAGK, NAP1L4, NBN, NCAPD2, NCAPD3, NCAPG, NCAPH, NCAPH2, NCBP1, NCOA3, NCOA5, NCOR2, NDE1, NDRG3, NEDD1, NEK7, NF1, NFIA, NFIC, NFX1, NFXL1, NHERF1, NHSL3, NIFK, NIPBL, NKAP, NMNAT1, NMT1, NOC2L, NOL6, NOLC1, NOP14, NOP2, NOPCHAP1, NOSIP, NPM1, NRBP1, NRDC, NSD2, NSFL1C, NSMCE3, NSRP1, NSUN2, NUCKS1, NUCLEOLIN, NUFIP2, NUMA1, NUP107, NUP153, NUP155, NUP188, NUP214, NUP50, NUP93, NUP98, NUSAP1, OBSL1, OFD1, OGFR, ORC2, OSBPL10, OSBPL11, OSTM1, OTUD3, OTUD7B, OTX1, OXSR1, PA2G4, PABIR2, PABPC4, PABPN1, PAGE1, PAIP1, PAK1IP1, PAK2, PAK4, PALLD, PALM2AKAP2, PANK2, PAPOLA, PAPOLG, PARD3, PARN, PAXBP1, PBRM1, PCBP1, PCBP2, PCGF1, PCGF6, PCIF1, PCM1, PCNP, PCNT, PCYT1A, PDCD4, PDCD5, PDE4D, PDLIM1, PDLIM5, PDLIM7, PDS5A, PDS5B, PEA15, PELP1, PEX1, PEX16, PFKFB2, PGM2L1, PGRMC1, PHC3, PHF10, PHF2, PHF3, PHF8, PHIP, PHLDB1, PHPT1, PI4K2A, PI4KB, PIAS1, PIK3C2A, PIMREG, PIP4K2B, PKN1, PKN2, PKP2, PKP3, PLA2G4A, PLEC, PLEKHF1, PLPP3, PNISR, PNN, POLR1E, POLR1G, POLR3C, POP1, POP5, POU2F1, PPAN, PPFIBP1, PPHLN1, PPID, PPIG, PPIP5K2, PPM1F, PPM1H, PPME1, PPP1R11, PPP1R12A, PPP1R13L, PPP1R14B, PPP1R18, PPP2R5A, PPP4R2, PPP6R3, PQBP1, PRC1, PRKAA1, PRKAB1, PRKAR1A, PRKD3, PRKDC, PRP4K, PRPF3, PRPF38B, PRR12, PRRC2A, PRRC2B, PRRC2C, PSIP1, PSMA3, PSMA5, PSMD2, PSMF1, PSPC1, PTBP1, PTBP3, PTDSS1, PTMA, PTMS, PTPN1, PTPN12, PTPN2, PUM1, PUM2, PUM3, PURB, PWP1, PWWP2B, PXN, PYGO2, PYM1, QSER1, QSOX2, R3HCC1L, RAB11A, RAB11FIP5, RAB12, RAB13, RAB3GAP2, RAB3IL1, RAB40C, RAB8A, RABEP1, RABGAP1, RABGEF1, RABGGTB, RACGAP1, RAD18, RAD23A, RAD23B, RAD51AP1, RALGPS2, RALY, RANBP2, RANBP3, RAPGEF1, RAPGEF2, RASAL2, RB1, RB1CC1, RBBP5, RBBP6, RBM10, RBM14, RBM15, RBM15B, RBM17, RBM25, RBM26, RBM34, RBM39, RBM42, RBM6, RBM8A, RBMX2, RBX1, RCHY1, RECQL, RECQL4, RECQL5, REPIN1, REPS1, RERE, RFC1, RHBDF2, RICTOR, RIF1, RILPL1, RING1, RIOK2, RIPOR1, RLF, RLIM, RMDN3, RNF113A, RNF216, RNPS1, ROCK2, RPA1, RPL22L1, RPL29, RPL30, RPLP1, RPLP2, RPRD1A, RPRD2, RPS14, RPS2, RPS28, RPS3, RPS3A, RPS6KA3, RPTOR, RRAS2, RRBP1, RRP12, RRP1B, RSBN1, RSF1, RSL1D1, RSRC2, RTF1, RTKN, RTN4, SACK1B, SACK1D, SACK1G, SACK1H, SAFB, SAFB2, SAMD4B, SASS6, SBF1, SCAF1, SCAF11, SCAF8, SCFD1, SCML1, SCNM1, SCRIB, SDE2, SEC13, SEC16A, SEC22B, SEC23IP, SEC31A, SEC61B, SEC62, SENP3, SERBP1, SERF2, SET, SETD2, SETX, SF3A2, SF3B1, SF3B2, SFPQ, SFSWAP, SGO2, SGPP1, SGTA, SH3BP5, SH3GL1, SH3PXD2A, SHCBP1, SIN3A, SIPA1L1, SIPA1L3, SIRT1, SIRT6, SLAIN2, SLC16A1, SLC16A3, SLC1A5, SLC26A6, SLC29A2, SLC30A1, SLC38A1, SLC46A1, SLC7A5, SLC9A1, SLK, SLTM, SLU7, SLX4IP, SMAP2, SMARCC1, SMARCC2, SMARCD2, SMC1A, SMC3, SMC4, SMG1, SMG5, SMTN, SNAPC4, SNAPIN, SNCG, SNIP1, SNRK, SNRNP200, SNRNP70, SNRPA, SNTA1, SNTB1, SNTB2, SNW1, SNX17, SON, SORBS1, SORBS2, SORBS3, SOWAHC, SP1, SPAG7, SPAG9, SPATS2L, SPECC1, SPECC1L, SPEN, SPG21, SPTBN1, SQSTM1, SRA1, SRGAP1, SRP68, SRPK2, SRRM1, SRRM2, SRRT, SRSF1, SRSF10, SRSF11, SRSF2, SRSF4, SRSF6, SRSF8, SSB, SSH1, SSR3, SSRP1, STAMBPL1, STAT5B, STAU2, STIM1, STIM2, STIP1, STK10, STK11IP, STK3, STMN1, STRIP1, STRN, STT3B, STUB1, STX4, SUB1, SUMO1, SUPT16H, SUPT5H, SURF6, SUZ12, SVIL, SYDE1, TAB2, TACC2, TACC3, TADA3, TAF15, TAF3, TAF6, TAF9, TAGLN2, TALDO1, TANC1, TANC2, TAOK1, TARS1, TASOR, TBC1D10B, TBC1D15, TBC1D2, TBC1D23, TBC1D25, TBC1D4, TBC1D9B, TCEA1, TCF20, TCOF1, TELO2, TENT4B, TERF2IP, TEX10, TFAM, TFAP2C, TFDP1, TFG, TGOLN2, THOC2, THOC5, THRAP3, TIMELESS, TJAP1, TJP1, TJP2, TJP3, TK1, TLE3, TLE5, TLK1, TLK2, TLN2, TMCO1, TMEM139, TMEM164, TMEM237, TMEM45A, TMF1, TMPO, TMX1, TNFAIP1, TNIP1, TNS3, TNS4, TOE1, TOM1, TOM1L1, TOMM70, TOP1, TOP2A, TOP2B, TOR1AIP1, TP53, TP53BP1, TP53BP2, TPD52L2, TPR, TPX2, TRA2B, TRAFD1, TRAM1, TRERF1, TREX1, TRIM16, TRIM25, TRIM28, TRIM29, TRIM41, TRIOBP, TRIP10, TRIP12, TRIP4, TRIT1, TRMT1, TRMT13, TRPS1, TSC2, TSR3, TTC14, TTF2, TTK, TULP1, TUSC1, TUT1, TUT4, TXLNA, TXLNG, U2AF2, U2SURP, UBA1, UBAP2, UBAP2L, UBE2E1, UBE2E3, UBE2O, UBE2T, UBE3A, UBE4B, UBR2, UBR5, UBTF, UBXN4, UFD1, UFL1, UHRF1, UHRF2, UIMC1, USP10, USP15, USP16, USP24, USP34, USP36, USP38, USP39, USP6NL, USP7, USP8, USP9X, UTP14A, UTP18, UTRN, VAPB, VCF1, VCL, VCPIP1, VDAC1, VIM, VIRMA, VPS13D, VPS26A, VPS35, VPS4A, VPS4B, WAC, WBP4, WDR3, WDR43, WDR44, WDR55, WIPF2, WNK1, WSB1, WTAP, WWC1, WWP2, XPO4, XPR1, XRCC6, XRN2, YAP1, YBX1, YBX3, YEATS2, YLPM1, YRDC, YTHDC2, YTHDF1, ZBTB10, ZBTB11, ZBTB14, ZBTB7A, ZC2HC1A, ZC3H11A, ZC3H12A, ZC3H13, ZC3H14, ZC3H18, ZC3H4, ZC3H8, ZC3HAV1, ZC3HAV1L, ZC3HC1, ZCCHC17, ZCCHC8, ZDHHC5, ZEB1, ZFP36L2, ZFP91, ZHX3, ZKSCAN1, ZMYM4, ZMYND8, ZNF106, ZNF148, ZNF318, ZNF324B, ZNF326, ZNF622, ZNF638, ZNF687, ZNF800, ZNRF2, ZRANB2, ZSWIM8, ZYX, ZZEF1

Column: 44318_2025_400_MOESM12_ESM.pdf-55-Kinase
Genes (9): CAMK2D, CAMK4, CHEK1, EIF2AK4, MAPKAPK2, MAPKAPK3, PKN3, PLK1, PLK4

Column: 44318_2025_400_MOESM12_ESM.pdf-56-Kinase
Genes (10): CDK1, CDK12, CDK13, CDK16, CDK2, CDK5, CDK8, MAPK10, NLK, UHMK1
